Gene lists read by software from the paper's tables and supplementary files (Rummagene). Names were converted to human gene symbols, whatever the organism studied; row order is not kept.

Genes (31): ABLIM3 ANKRD24 ARHGEF28 ARID5B BAIAP2L2 CCDC68 CDH23 CLRN2 COL9A3 CTBP2 EXOC6 EYA4 FARP1 FSCN2 FTO GJB2 GRB10 ILDR1 ISG20 KLF7 KLHDC7B LMO7 LMX1A MMP2 NID2 PHLDB1 SPTBN1 SYNJ2 TMPRSS9 TRIOBP TUB
Column: mmc2.xlsx-Table_S5-Unnamed_4
Caption: Data S1. Tables S1–S16

Genes (16): ABLIM3 ANKRD24 CCDC87 CLRN2 CTBP2 EXOC6 EYA4 FTO GRB10 LMO7 NID2 PHLDB1 SPTBN1 TMEM213 TRIOBP TUB
Column: mmc2.xlsx-Table_S5-Unnamed_6
Caption: Data S1. Tables S1–S16

Genes (8): ANKRD24 CDH23 COL9A3 EYA4 FSCN2 GJB2 KLHDC7B TRIOBP
Column: mmc2.xlsx-Table_S8-Unnamed_2
Caption: Data S1. Tables S1–S16

Genes (340): ABTB3 ACTN1 ACY1 ADAMTS10 ADCY4 ADRA1B AFAP1L1 AGMAT AHDC1 AKT2 ALG14 ALOX12B ANKRD44 APOBEC2 APOD ARG2 ARHGAP18 ARHGEF19 ARL1 ARSI ASB16 ASL ATF3 ATL3 ATP1B3 ATP6V1C2 AVEN AXIN2 B3GNT7 BAIAP2 BFSP1 BHMT BHMT2 BICC1 C10orf105 C11orf71 C11orf86 C16orf46 C16orf78 C1orf198 C1orf50 C1orf54 C22orf15 C22orf23 C3orf70 C5orf52 C8G CA3 CALU CAMK1 CARHSP1 CBR3 CBX2 CCDC102A CCDC122 CCDC17 CCDC60 CCDC66 CCDC8 CCS CDH5 CENPB CEP63 CERKL CFAP90 CFAP95 CHCT1 CHDH CHRM1 CHRM5 CHST1 CHST11 CHST6 CLCN2 CLDN22 CLIC4 CLMB CLTB CMBL CNN3 COL18A1 COL2A1 COL4A4 COL6A1 COL6A2 COL9A2 COPZ2 CP CPD CPNE8 CRYBG3 CRYGN CSF1 CTBP2 CTNS CYP1B1 CYP3A7 DDX51 DMGDH DOCK1 DOCK5 DTX1 ECM1 ECM2 EDN2 EIF4E1B ENDOU EVC EYA1 F3 FAH FAM161A FBP2 FECH FZD2 GARIN4 GBP2 GEMIN4 GFPT2 GGH GGN GJA5 GJB2 GJB4 GJB6 GLCCI1 GLI3 GLTP GMDS GNA14 GNAI1 GNG13 GPC1 GPR20 GPR4 GSN GSTM5 HMGCS2 HNMT HR HSD3B7 HSPG2 IFITM2 IGF1R IL15 IL6R IL6ST INSIG1 IRAK3 IRF1 IRF2BP2 ISOC2 ITGB4 ITPR3 IVD JMJD7 KATNAL2 KCNQ4 KCTD14 KCTD15 KCTD9 KDELR3 KIAA0040 KIAA1614 KIAA1755 KLHDC7A LAMC3 LBP LCN12 LDLR LEMD2 LIMK2 LMCD1 LTBP4 MAFK MAPRE1 MATCAP2 MCC MCTP2 MDFI MFGE8 MGAT4A MGMT MIDN MLF1 MUSTN1 MXRA8 MYH9 MYOM2 NDRG3 NFIX NID2 NINJ1 NMI NNMT NOTCH2 NPFF NRTN NTN4 NUMBL OCLN ORMDL3 PACSIN3 PAM PAX2 PC PCCA PCDH1 PCDHGC5 PELI2 PFKFB4 PGM1 PGPEP1L PHLDB3 PIGF PIK3R2 PIM3 PINK1 PKD1 PKP1 PKP4 PLCD1 PLD1 PLD2 PLEKHA7 PLEKHH3 PM20D1 POLA2 POLR3GL POMC PPIL6 PROX2 PRR16 PRRC1 PSPH PTER PTGES3L PXN QNG1 QPCT QPCTL RAB26 RASGEF1A RBM42 REM2 REN REP15 RFX2 RGMB RGS3 RGS9 RHPN2 RIN1 RIN3 RNF152 RNF183 RNF43 RPAP3 RPS21 RRAGD RRAS S100B SCMH1 SCML4 SCN5A SDSL SERTAD4 SFXN2 SH2D6 SLC25A38 SLC35A1 SLC35E4 SLC41A1 SLC6A9 SMIM1 SNED1 SNX1 SNX10 SNX22 SOX8 SOX9 SPATA24 SPATA6 SPMIP4 SPMIP8 SPRY4 SRP9 SSBP4 STAT5B STAT6 STC2 STXBP3 SUCLG2 SYNPO2 SYT12 TACC2 TBC1D16 TBX1 TBX18 TCF24 TEKT5 TGFBR2 THNSL2 TIMP2 TMC3 TMC7 TMCO4 TMEM100 TMEM140 TMEM220 TMEM44 TMEM64 TMEM82 TMOD3 TMTC4 TOP1MT TPD52L2 TPMT TPT1 TUBB2B TUBB6 UAP1L1 ULK4 VAT1 VAV2 VILL VSTM2B WDR1 WNT5A WNT6 WTIP YIPF2 ZBED3 ZFHX4 ZIC2 ZIC5 ZNF35 ZNF358 ZNF567 ZNF669
Column: mmc2.xlsx-Table_S15-Unnamed_1
Caption: Data S1. Tables S1–S16

Genes (375): AAGAB AASS ACADSB ACBD7 ACOX2 ACSS3 ACTN4 ADAMTS17 ADCY5 AEBP2 ALAD ALOXE3 AP1M2 AP1S3 APOA4 AQP2 AQP4 AQP5 AQP8 ARF6 ARG2 ARHGEF19 ARHGEF37 ARRDC1 ARRDC4 ATF3 B4GALNT3 BAG2 BCAS3 BFSP1 BHMT BMPR1B BNIPL BSPRY C11orf52 C11orf71 C1orf210 C1orf226 C1orf74 C22orf23 C6orf141 C7orf57 C9orf152 CA12 CA13 CABP2 CACNG4 CALML4 CAPN12 CATSPER4 CAV2 CBX4 CBX6 CCDC148 CCDC159 CCDC60 CCDC68 CCNG2 CCNYL1 CCT6B CD2AP CDKL4 CDO1 CHDH CHST6 CIDEA CLDN10 CLDN22 CLDN23 CLDN9 CLIC5 CLMB CNN3 COL13A1 COL18A1 COL4A3 COL4A4 COL8A2 COL9A1 CPM CRABP2 CRB2 CREG2 CRTAM CUEDC1 CYB561 DBI DBX2 DCBLD1 DDI2 DDX60 DENND2D DIRAS2 DNAI1 DNAJA4 DOK4 DPYD DQX1 DTNB DVL2 E2F5 ECHDC2 EDN1 EDN2 EEIG2 EGF ELL2 ELL3 ELMO3 EMB ENGASE ESPNL ETS2 EVPL EXT1 EYA4 FAM110C FAM117A FAM174B FBN2 FBXO32 FBXW10 FCGBP FGF9 FMO5 FNDC7 FREM2 FST FZD2 FZD4 FZD6 FZD7 GAB1 GAL3ST3 GALNT3 GALNT7 GARIN4 GAS2 GATA2 GCC1 GEMIN4 GIPC2 GJB6 GLI3 GNA14 GNAI3 GPX2 GRB14 GSTM4 HDAC11 HK2 HOMER2 HOOK2 HR IFFO2 IFRD1 IGF1R IL11 IL18BP ILDR1 INHBA INHBB IQGAP2 IRF6 IRF7 IRS1 IRS2 ITGA9 ITPK1 KCNB1 KCNE3 KCNJ16 KCNQ4 KIAA0040 KIF19 KIFC3 KLHL35 KRT13 KRT19 KRT23 LBH LGALS2 LGALS4 LIG3 LLGL2 LMO4 LMOD1 LMX1A LOX LRRC8E LTBP1 LTBP3 LYPLAL1 MACC1 MAFF MAFK MAL2 MANSC4 MAP1B MAP7 MATCAP2 MB MCC MCOLN3 MDFI ME3 MGLL MIA MIDN MMP15 MN1 MORN1 MSI1 MTHFD2L MYD88 MYO5C MYOM1 NFIB NFIX NPTX1 NPTXR NRTN NTN4 OCLN ODC1 OMP OTOA OVOL1 OXNAD1 P2RY1 PACSIN3 PAFAH2 PAK2 PAQR6 PAX2 PC PCDH1 PDE7B PHF13 PHYHD1 PI4K2B PIGX PKP2 PKP3 PKP4 PLA2G2C PLA2G5 PLAG1 PLAT PLCD4 PLD2 PLEKHD1 PLEKHG6 PLOD2 PLS1 PLSCR3 POLA2 PON2 PPM1N PRPSAP1 PRR15 PRSS36 PRSS53 PRTG PSAPL1 PSMB11 RAB17 RAB27B RALGPS2 RASIP1 RASSF10 RASSF3 RASSF6 RBM44 RBM47 RBP7 REM2 REP15 RHBDL2 RHPN2 RNF122 RNF43 RRAS S100A13 SACK1H SAMD12 SAXO6 SCNN1B SCNN1G SDC4 SDK1 SH2D6 SH3YL1 SHISA7 SLC25A41 SLC41A1 SLC41A2 SLITRK6 SMAGP SMIM1 SMOC1 SMTNL2 SMURF2 SNX31 SNX7 SOX10 SOX5 SOX6 SOX7 SOX9 SP5 SPAG1 SPRR1A SPRY1 STAC3 SUGT1 TAPBPL TBX6 TEKT1 TEKT5 TESK2 TGFA TGFB2 TGFB3 TIGD3 TK2 TLCD2 TLE2 TLE6 TLR3 TMC4 TMEM125 TMEM144 TMEM171 TMEM184A TMEM220 TMEM221 TMEM238 TMEM40 TMEM64 TMEM82 TMPRSS9 TNK1 TNNT2 TPD52 TTC12 TTC38 TTLL10 TUFT1 UNC119B UNC13C UNC13D UPK2 USP43 VAMP8 VLDLR VSIG10 VSIG10L WBP1 WDR72 WDR93 WNT7A WNT7B WSB2 XYLB ZBTB35 ZBTB42 ZBTB8B ZFAND2A ZMYND12 ZNF467 ZNF641 ZNF667 ZNF669 ZNF750
Column: mmc2.xlsx-Table_S16-Unnamed_1
Caption: Data S1. Tables S1–S16

Paper: PMC9247887
